Gene lists read by software from the paper's tables and supplementary files (Rummagene). Names were converted to human gene symbols, whatever the organism studied; row order is not kept.

Genes (6): CD163 CD80 GAPDH IL10 IL1B MRC1
Column: Table2.pdf-0-Genes

Paper: PMC13582568
